Paper: PMC2766238
Source: Rummagene, which extracts columns of genes from supplementary tables. Genes are given as human symbols even where the study used another organism, and not in the table's order.

Column: v1.xml--Symbol
Genes (34): IRS1, SLC2A2, PDX1, INSL4, REG1B, IGF2, TGFB1, CELA3A, PNLIPRP1, NEUROD1, PLA2G1B, INS, CELA2A, NOTCH4, EDN3, GCG, CPA2, TGFBR3, CLPS, GHR, CPB1, KRT76, IHH, GATA6, KLF11, GLP1R, KLK1, MUC1, CPA1, AQP8, GSTA2, CTRB1, SLC9A3, AMY2B
